Paper: PMC9649019
Source: Rummagene, which extracts columns of genes from supplementary tables. Genes are given as human symbols even where the study used another organism, and not in the table's order.

Column: 41598_2022_Article_23900.nxml--Feature_label
Caption: discovered the best eight binary rules (engineered features), most predictive of the outcome (Table **2**)  The most accurate engineered features (short Boolean rules) found by the rule-learning algorithmF1F2F3F4F5F6F7F8
Genes (6): F5 F2 F7 ATP5PF F3 F8
